Source: Rummagene, which extracts columns of genes from supplementary tables. Genes are given as human symbols even where the study used another organism, and not in the table's order.

Genes (8): FGF2 BMP4 GDNF CXCL12 LDHC GAPDH HPRT1 WNT5A
Column: ijms-26-01108.nxml-Table_2-Primer

Paper: PMC11817828
